Source: Rummagene, which extracts columns of genes from supplementary tables. Genes are given as human symbols even where the study used another organism, and not in the table's order.

Genes (7): ADAMTS12, ASCC3, KHDRBS2, LMLN, PCDHB4, TBC1D30, ZNF804B
Column: 1297-9686-46-19.nxml--Genes
Caption: reported bovine CNV [16,17], and genes located in these regions are presented in Table **4**  Common signals between VarLD signals and bovine CNVLMLNBT.58583ZNF804BTBC1D30-PCDHB4C8H9orf135ASCC3ADAMTS12KHDRBS2

Paper: PMC4014805
